Paper: PMC9832098
Source: Rummagene, which extracts columns of genes from supplementary tables. Genes are given as human symbols even where the study used another organism, and not in the table's order.

Column: 18_2022_4676_MOESM1_ESM.xlsx-Table_S1-Table_S1_LISA_results_for_the_comparison_of_Closed_DOWN_vs_Closed_UP_genes_in_WT_cells
Caption: Supplementary file1 (XLSX 42 KB)
Genes (517): ACTB, AEBP2, AFF3, AFF4, AHR, AICDA, AR, ARID1A, ARID3A, ASCL1, ASCL2, ASH1L, ASH2L, ATF2, ATF3, ATF4, ATF7, ATF7IP, ATOH1, ATRX, AURKB, AUTS2, BACH2, BARX1, BATF, BATF3, BAZ1A, BAZ1B, BCL11A, BCL3, BCL6, BHLHE40, BMAL1, BMI1, BRCA1, BRD2, BRD3, BRD4, BRWD1, CAPG, CBFB, CBX2, CBX3, CBX5, CBX7, CBX8, CDK7, CDK8, CDK9, CDX2, CEBPA, CEBPB, CEBPG, CHD1, CHD2, CHD4, CHD7, CHD8, CHRM2, CLEC4F, CLK1, CLOCK, CREB1, CREBBP, CRX, CRY1, CRY2, CSTF3, CTCF, CTCFL, CTNNB1, CTR9, CUX2, CXXC1, DAXX, DDIT3, DDX5, DICER1, DMC1, DMRT1, DMRTB1, DNMT3A, DNMT3B, DNMT3L, DPPA2, DPY30, DZIP3, E2F1, E2F3, E2F4, E4F1, EBF1, EED, EGR1, EGR2, EHF, EHMT2, ELF1, ELF5, ELK1, ELK3, ELK4, ELL, ELL2, ELL3, EOMES, EP400, EPOP, ERCC3, ERF, ERG, ESR1, ESRRA, ESRRB, ETS1, ETS2, ETV2, ETV6, EZH1, EZH2, FEZF2, FGFR1, FLI1, FOS, FOSB, FOSL2, FOXA1, FOXA2, FOXD3, FOXK1, FOXL2, FOXO1, FOXO3, FOXP3, GABPA, GATA1, GATA2, GATA3, GATA4, GATA6, GFI1, GFI1B, GLI1, GLI3, GPS2, GRHL2, GRHL3, GRIP1, GSK3B, GTF2A1, GTF2B, GTF2E2, GTF2F1, H1-0, H1-3, H2AX, H2AZ1, H3-3B, HAND1, HCFC1, HDAC1, HDAC2, HDAC3, HELLS, HEXIM1, HEY1, HEY2, HIF1A, HIRA, HMGA2, HNF1B, HNF4A, HNRNPL, HOPX, HOXA9, HOXB4, HOXC9, HRAS, HSF1, HSF2, IKZF1, IKZF2, IKZF3, ING1, INO80, INSM1, IRF1, IRF3, IRF4, IRF7, IRF8, ISL1, JARID2, JMJD6, JUN, JUNB, JUND, KANSL3, KAT2B, KAT5, KAT8, KDM1A, KDM2A, KDM2B, KDM3A, KDM4A, KDM4B, KDM4C, KDM4D, KDM5A, KDM5B, KDM5C, KDM6A, KDM6B, KLF1, KLF15, KLF3, KLF4, KLF5, KMT2A, KMT2B, KMT2C, LBR, LDB1, LHX2, LHX3, LMO2, LUZP1, LYL1, MAF, MAFA, MAFF, MAFK, MAPK8, MAX, MAZ, MBD1, MBD2, MBD3, MBD4, MCRS1, MECP2, MED1, MED12, MED23, MEF2A, MEF2C, MEF2D, MEIS1, MEN1, MITF, MLLT3, MRTFA, MRTFB, MSL1, MSL2, MSX1, MTA2, MTF2, MTOR, MXI1, MYB, MYBL1, MYC, MYCN, MYF5, MYO1C, MYOD1, MYOG, MZF1, NANOG, NBN, NCAPD3, NCOA1, NCOA2, NCOA3, NCOR1, NCOR2, NELFA, NELFB, NELFE, NEUROD1, NEUROD2, NFATC1, NFATC2, NFE2, NFE2L2, NFIB, NFIC, NFIL3, NFYA, NFYB, NFYC, NIPBL, NKX2-1, NKX2-5, NKX3-1, NKX3-2, NKX6-1, NLRC5, NLRP3, NOTCH1, NPAS2, NPAS4, NR0B1, NR0B2, NR1D1, NR1D2, NR1H2, NR2F2, NR3C1, NR4A1, NR5A2, NR6A1, NRF1, NSL1, NUCKS1, OGT, OLIG2, ONECUT1, OTX2, OVOL2, PARP1, PARP14, PAX3, PAX5, PAX6, PAX7, PAXIP1, PBX1, PDX1, PER1, PER2, PHC1, PHF19, PHF20, PHOX2A, PITX1, PKNOX1, POLR2B, POLR3A, POLR3D, POLR3G, POLR3GL, POU2F1, POU3F1, POU3F2, POU3F3, POU5F1, PPARA, PPARG, PPARGC1A, PRDM1, PRDM14, PRDM16, PRDM4, PRDM5, PRDM9, PSMB1, PTF1A, PWP1, RAD21, RAD23B, RAD51, RAG1, RAG2, RAP1A, RARA, RARG, RB1, RBBP5, RBFOX2, RBPJ, RBPJL, RCOR1, REL, RELA, RELB, REPIN1, REST, RFX1, RFX2, RFX3, RFX5, RFX6, RNF2, RORA, RORC, RUNX1, RUNX2, RUNX3, RUVBL1, RXRA, RXRG, RYBP, SATB1, SATB2, SCML2, SETDB1, SFMBT1, SIN3A, SIN3B, SIRT1, SIRT6, SIX2, SIX4, SLC5A5, SMAD1, SMAD2, SMAD3, SMAD4, SMARCA4, SMARCA5, SMARCC2, SMC1A, SMC3, SMC5, SMCHD1, SOX10, SOX11, SOX17, SOX2, SOX3, SOX4, SOX6, SOX9, SP1, SPI1, SPIB, SPNS1, SRC, SREBF1, SRF, SRSF1, SRSF2, SS18, STAG1, STAG2, STAT1, STAT2, STAT3, STAT4, STAT5A, STAT5B, STAT6, SUMO1, SUMO2, SUPT5H, SUPT6H, SUV39H1, SUV39H2, SUZ12, TAF1, TAF3, TAF7L, TAF9B, TAL1, TBP, TBX19, TBX20, TBX21, TBX3, TBX5, TBXT, TCF12, TCF4, TCF7, TCF7L1, TDG, TEAD2, TEAD4, TEC, TET1, TET2, TET3, TFAP2A, TFAP2C, TFCP2, TFE3, TGIF1, TGIF2, THAP11, THRA, THRB, TMPRSS4, TNFSF11, TNNI2, TOP2A, TOP2B, TP53, TRIM28, TRIM33, TRIM63, TWIST1, UBTF, USF1, USF2, USP16, UTF1, VDR, WDR5, YAP1, YY1, ZBTB17, ZC3H11A, ZFP42, ZFP57, ZFPM1, ZFX, ZIC2, ZIC3, ZKSCAN1, ZMIZ1, ZNF143, ZNF322, ZNF335, ZNF384

Column: 18_2022_4676_MOESM1_ESM.xlsx-Table_S2-Table_S2_LISA_results_for_the_comparison_of_Closed_UP_DOWN_in_WT_vs_Closed_UP_DOWN_genes_in_p27KO_cells
Caption: Supplementary file1 (XLSX 42 KB)
Genes (518): ACTB, AEBP2, AFF3, AFF4, AHR, AICDA, AR, ARID1A, ARID3A, ASCL1, ASCL2, ASH1L, ASH2L, ATF2, ATF3, ATF4, ATF7, ATF7IP, ATOH1, ATRX, AURKB, AUTS2, BACH2, BARX1, BATF, BATF3, BAZ1A, BAZ1B, BCL11A, BCL3, BCL6, BHLHE40, BMAL1, BMI1, BRCA1, BRD2, BRD3, BRD4, BRWD1, CAPG, CBFB, CBX2, CBX3, CBX5, CBX7, CBX8, CDK7, CDK8, CDK9, CDX2, CEBPA, CEBPB, CEBPG, CHD1, CHD2, CHD4, CHD7, CHD8, CHRM2, CLEC4F, CLK1, CLOCK, CREB1, CREBBP, CRX, CRY1, CRY2, CSTF3, CTCF, CTCFL, CTNNB1, CTR9, CUX2, CXXC1, DAXX, DDIT3, DDX5, DICER1, DMC1, DMRT1, DMRTB1, DNMT3A, DNMT3B, DNMT3L, DPPA2, DPY30, DZIP3, E2F1, E2F3, E2F4, E4F1, EBF1, EED, EGR1, EGR2, EHF, EHMT2, ELF1, ELF5, ELK1, ELK3, ELK4, ELL, ELL2, ELL3, EOMES, EP400, EPOP, ERCC3, ERF, ERG, ESR1, ESRRA, ESRRB, ETS1, ETS2, ETV2, ETV6, EZH1, EZH2, FEZF2, FGFR1, FLI1, FOS, FOSB, FOSL2, FOXA1, FOXA2, FOXD3, FOXK1, FOXL2, FOXO1, FOXO3, FOXP3, GABPA, GATA1, GATA2, GATA3, GATA4, GATA6, GFI1, GFI1B, GLI1, GLI3, GPS2, GRHL2, GRHL3, GRIP1, GSK3B, GTF2A1, GTF2B, GTF2E2, GTF2F1, H1-0, H1-3, H2AX, H2AZ1, H3-3B, HAND1, HCFC1, HDAC1, HDAC2, HDAC3, HELLS, HEXIM1, HEY1, HEY2, HIF1A, HIRA, HMGA2, HNF1B, HNF4A, HNRNPL, HOPX, HOXA9, HOXB4, HOXC9, HRAS, HSF1, HSF2, IKZF1, IKZF2, IKZF3, ING1, INO80, INSM1, IRF1, IRF3, IRF4, IRF7, IRF8, ISL1, JARID2, JMJD6, JUN, JUNB, JUND, KANSL3, KAT2B, KAT5, KAT8, KDM1A, KDM2A, KDM2B, KDM3A, KDM4A, KDM4B, KDM4C, KDM4D, KDM5A, KDM5B, KDM5C, KDM6A, KDM6B, KLF1, KLF15, KLF3, KLF4, KLF5, KMT2A, KMT2B, KMT2C, LBR, LDB1, LHX2, LHX3, LMO2, LUZP1, LYL1, MAF, MAFA, MAFF, MAFK, MAPK8, MAX, MAZ, MBD1, MBD2, MBD3, MBD4, MCRS1, MECP2, MED1, MED12, MED23, MEF2A, MEF2C, MEF2D, MEIS1, MEN1, MITF, MLLT3, MRTFA, MRTFB, MSL1, MSL2, MSX1, MTA2, MTF2, MTOR, MXI1, MYB, MYBL1, MYC, MYCN, MYF5, MYO1C, MYOD1, MYOG, MZF1, NANOG, NBN, NCAPD3, NCOA1, NCOA2, NCOA3, NCOR1, NCOR2, NELFA, NELFB, NELFE, NEUROD1, NEUROD2, NFATC1, NFATC2, NFE2, NFE2L2, NFIB, NFIC, NFIL3, NFYA, NFYB, NFYC, NIPBL, NKX2-1, NKX2-5, NKX3-1, NKX3-2, NKX6-1, NLRC5, NLRP3, NOTCH1, NPAS2, NPAS4, NR0B1, NR0B2, NR1D1, NR1D2, NR1H2, NR2F2, NR3C1, NR4A1, NR5A2, NR6A1, NRF1, NSL1, NUCKS1, OGT, OLIG2, ONECUT1, OTX2, OVOL2, PARP1, PARP14, PAX3, PAX5, PAX6, PAX7, PAXIP1, PBX1, PDX1, PER1, PER2, PHC1, PHF19, PHF20, PHOX2A, PITX1, PKNOX1, POLR2B, POLR3A, POLR3D, POLR3G, POLR3GL, POU2F1, POU3F1, POU3F2, POU3F3, POU5F1, PPARA, PPARG, PPARGC1A, PRDM1, PRDM14, PRDM16, PRDM4, PRDM5, PRDM9, PSMB1, PTF1A, PWP1, RAD21, RAD23B, RAD51, RAG1, RAG2, RAP1A, RARA, RARG, RB1, RBBP5, RBFOX2, RBPJ, RBPJL, RCOR1, REL, RELA, RELB, REPIN1, REST, RFX1, RFX2, RFX3, RFX5, RFX6, RNF2, RORA, RORC, RUNX1, RUNX2, RUNX3, RUVBL1, RXRA, RXRG, RYBP, SATB1, SATB2, SCML2, SETDB1, SFMBT1, SIN3A, SIN3B, SIRT1, SIRT6, SIX2, SIX4, SLC5A5, SMAD1, SMAD2, SMAD3, SMAD4, SMARCA4, SMARCA5, SMARCC2, SMC1A, SMC3, SMC5, SMCHD1, SOX10, SOX11, SOX17, SOX2, SOX3, SOX4, SOX6, SOX9, SP1, SPI1, SPIB, SPNS1, SRC, SREBF1, SRF, SRSF1, SRSF2, SS18, STAG1, STAG2, STAT1, STAT2, STAT3, STAT4, STAT5A, STAT5B, STAT6, SUMO1, SUMO2, SUPT5H, SUPT6H, SUV39H1, SUV39H2, SUZ12, TAF1, TAF3, TAF7L, TAF9B, TAL1, TBP, TBX19, TBX20, TBX21, TBX3, TBX5, TBXT, TCF12, TCF4, TCF7, TCF7L1, TDG, TEAD2, TEAD4, TEC, TET1, TET2, TET3, TF, TFAP2A, TFAP2C, TFCP2, TFE3, TGIF1, TGIF2, THAP11, THRA, THRB, TMPRSS4, TNFSF11, TNNI2, TOP2A, TOP2B, TP53, TRIM28, TRIM33, TRIM63, TWIST1, UBTF, USF1, USF2, USP16, UTF1, VDR, WDR5, YAP1, YY1, ZBTB17, ZC3H11A, ZFP42, ZFP57, ZFPM1, ZFX, ZIC2, ZIC3, ZKSCAN1, ZMIZ1, ZNF143, ZNF322, ZNF335, ZNF384
